Paper: PMC12017958
Source: Rummagene, which extracts columns of genes from supplementary tables. Genes are given as human symbols even where the study used another organism, and not in the table's order.

Column: MI2025-9889239.nxml-Table_3-Gene; MI2025-9889239.nxml-Table_7-Unnamed_0
Genes (9): GATA3, IL17A, IL6, IL6R, KLRB1, MMP2, MMP9, TBX21, TIMP1

Column: MI2025-9889239.nxml-Table_10-Unnamed_0
Genes (10): GATA3, IL17A, IL6, IL6R, KLRB1, MMP12, MMP2, MMP9, TBX21, TIMP1
